Paper: PMC10950405 (part 2 of 3)
Gene lists read by software from the paper's tables and supplementary files (Rummagene). Names were converted to human gene symbols, whatever the organism studied; row order is not kept.

Column: mmc1.xls-Supplemental_Data_2-DexSeq_results_Isoform_expression_in_RBM20_-_-_rat_atria_vs_WT_rat_atria
Genes (2344): AAK1 ABCA3 ABCC5 ABCD4 ABCF1 ABHD14B ABHD6 ABR ABRACL ACAD10 ACADM ACADS ACAT1 ACBD4 ACER3 ACIN1 ACKR3 ACO1 ACO2 ACOT2 ACOT7 ACOX1 ACP1 ACSL5 ACTB ACTC1 ACTG1 ACTN1 ACTN2 ACTN4 ACTR1A ACTR2 ACTR3 ACVR1 ACYP1 ADAM17 ADAM19 ADAMTS10 ADAMTS7 ADAMTSL5 ADCY6 ADGRG6 ADK ADNP2 ADPRHL1 ADSL AFDN AGA AGAP1 AGPAT4 AHCYL1 AHNAK AIDA AIF1 AIFM1 AIMP1 AIP AJM1 AK3 AKAP1 AKAP11 AKAP7 AKAP9 AKIP1 AKR1A1 AKR1B1 AKT1 AKT1S1 AKTIP ALAS1 ALDH16A1 ALDH1A1 ALDH4A1 ALDH5A1 ALDH6A1 ALDH9A1 ALDOA ALG3 ALG5 ALKBH6 ALKBH7 ALYREF ANAPC15 ANK3 ANKH ANKRD1 ANKRD11 ANKRD13A ANKRD17 ANKRD46 ANKRD54 ANKS1A ANO10 ANP32A ANXA1 ANXA2 ANXA5 ANXA6 ANXA7 AOX1 AP1B1 AP1M1 AP1S2 AP2A1 AP2B1 AP2M1 AP2S1 AP4B1 APBB1 APBB2 APBB3 APLP2 APMAP APOE APOO APP ARAF ARCN1 ARF4 ARF6 ARFGAP1 ARFGEF1 ARFIP2 ARFRP1 ARHGAP1 ARHGAP21 ARHGAP24 ARHGDIA ARHGDIB ARHGEF10L ARHGEF12 ARHGEF15 ARHGEF3 ARHGEF9 ARID4A ARL1 ARL16 ARL2BP ARL3 ARL4A ARL6 ARL6IP4 ARL8B ARMC8 ARMCX1 ARMCX3 ARPC1A ARPC2 ARPC3 ARPC4 ART3 ASAH1 ASAP1 ASB11 ASCC1 ASH1L ASMTL ASPH ASPN ASPSCR1 ASRGL1 ASXL1 ATAT1 ATF2 ATG3 ATG4D ATG5 ATN1 ATP1A1 ATP1B1 ATP5F1A ATP5F1D ATP5MC2 ATP5MC3 ATP5MF ATP5MG ATP5PB ATP5PO ATP6AP1 ATP6V0C ATP6V0D1 ATP6V1B2 ATP6V1D ATP6V1E1 ATP6V1G2 ATXN10 ATXN1L ATXN2 ATXN2L AUH AUP1 AURKA AURKAIP1 AURKC AVEN AZIN1 B2M B3GAT3 B3GNT2 B4GALT5 B9D1 BAIAP2 BAIAP2L1 BAZ1B BBOF1 BCAP31 BCAR1 BCAT2 BCKDHA BCL7C BCLAF1 BCR BEX3 BFAR BGN BICD2 BICRA BIN3 BLMH BLOC1S1 BLVRB BMP4 BMPR2 BNIP1 BNIP2 BNIP3L BRD2 BRF2 BRMS1 BROX BRWD1 BSCL2 BSDC1 BSG BTBD10 BTBD6 BTD BTF3 BUD31 BZW2 C1D C1QA C1QTNF2 C1QTNF9 C2CD2L CA14 CAB39 CABIN1 CABLES2 CACNA2D2 CAD CALCOCO1 CALD1 CALR CALU CAMK1 CAP2 CAPN2 CAPZA1 CAPZA2 CAPZB CARD19 CARHSP1 CARM1 CARMIL1 CASP7 CASQ2 CASZ1 CAT CBFB CBLL1 CBR1 CBX1 CBX3 CBX5 CBX6 CCDC136 CCDC167 CCDC28A CCDC43 CCDC50 CCDC51 CCDC9 CCL21 CCNC CCND1 CCND2 CCNH CCNL1 CCNT2 CCNY CCPG1 CCSER2 CCT2 CCT3 CCT6A CCT8 CCZ1B CD164 CD276 CD300LG CD47 CD55 CD59 CD63 CD74 CD82 CD9 CDADC1 CDC123 CDC23 CDC37 CDC37L1 CDC42 CDC42EP1 CDC42EP2 CDC42EP4 CDC50A CDC5L CDCA7L CDH2 CDIP1 CDIPT CDK10 CDK17 CDK2 CDK2AP1 CDK2AP2 CDK4 CDK5RAP3 CDV3 CEBPZ CEBPZOS CELF1 CELF2 CENPB CEP128 CEP192 CEP63 CEP68 CEP85 CEP95 CETN3 CFAP20 CFAP298 CFAP36 CFB CFDP1 CFH CFL1 CGNL1 CGRRF1 CHCHD3 CHD2 CHD4 CHD7 CHIC2 CHID1 CHMP1A CHMP2A CHMP4B CHN1 CHN2 CHORDC1 CHPT1 CHRM2 CHTOP CHURC1 CIAO1 CIAO2B CIB1 CIC CIDEA CIRSR CISD3 CIZ1 CKMT2 CLASP2 CLASRP CLIC1 CLIC3 CLK2 CLK3 CLN6 CLPB CLPX CLTA CLTB CLTC CLU CMC2 CMTM7 CMTM8 CMYA5 CNBP CNIH4 CNOT2 CNOT4 CNPPD1 CNPY2 CNTRL COA8 COBL COG1 COG4 COG7 COL14A1 COL15A1 COL1A1 COL1A2 COL4A4 COL4A5 COL5A1 COL5A2 COL6A2 COLEC11 COMMD10 COMMD4 COMMD6 COMT COMTD1 COPE COPS6 COPS7A COPZ1 COQ10A COQ9 CORIN CORO6 COX19 COX4I1 COX4I2 COX5A COX6A1 COX7A2L COX7B COXFA4 CP CPEB2 CPSF4 CRELD1 CREM CRIP1 CRIP2 CROT CRYBG3 CRYZL1 CS CSDE1 CSE1L CSNK1A1 CSNK1D CSNK1E CSNK1G2 CSNK2B CSRP3 CST3 CSTF3 CTBP1 CTBP2 CTDP1 CTDSP2 CTNNB1 CTNNBL1 CTNND1 CTPS1 CTPS2 CTR9 CTSC CTSL CTTN CUEDC2 CUL1 CUL2 CUL3 CUL4A CUL4B CUTA CUX1 CXCL12 CXXC5 CYB5A CYB5B CYB5R3 CYCS CYLD CYP20A1 CYSTM1 CZIB DAAM1 DAD1 DAP3 DAPK2 DAPK3 DARS1 DAZAP1 DBI DBNDD2 DBP DCAF8 DCLK1 DCN DCTN1 DCTN2 DCTN3 DCTN4 DCTN5 DCTN6 DCUN1D5 DDA1 DDIT4L DDR1 DDRGK1 DDX17 DDX19A DDX39A DDX39B DDX3X DDX42 DDX46 DDX5 DDX50 DEAF1 DECR1 DEK DENND5B DENND6A DERA DERL2 DES DGCR6 DGKZ DGUOK DHDDS DHRS1 DHRS11 DHRS7B DHRSX DHX15 DHX30 DHX9 DLC1 DLST DMD DMPK DNAJA1 DNAJA3 DNAJB2 DNAJB5 DNAJB6 DNAJC10 DNAJC15 DNAJC19 DNAJC2 DNAJC7 DNAJC8 DNAJC9 DNASE1L1 DNM2 DNPEP DNTTIP2 DOK5 DOK7 DPAGT1 DPH1 DPM1 DPP9 DPT DPYSL2 DRC10 DRC8 DRG1 DST DTNA DTNBP1 DTYMK DUSP11 DUSP14 DUSP22 DUSP3 DYM DYNC1I2 DYNC1LI1 DYNLRB1 DYNLT1 DYSF ECE1 ECH1 ECHDC1 ECHDC2 ECI1 ECSCR EDC4 EDF1 EED EEF1A1 EEF1B2 EEF2 EFEMP2 EGFL7 EHBP1L1 EHMT2 EIF1 EIF2S2 EIF3A EIF3C EIF3G EIF3H EIF3J EIF3K EIF3L EIF3M EIF4A1 EIF4A2 EIF4A3 EIF4E EIF4E2 EIF4EBP1 EIF4EBP3 EIF4ENIF1 EIF4G1 EIF4G2 EIF4H EIF5A ELF2 ELK1 ELMO2 ELOB ELOC ELOF1 ELOVL1 ELP3 EMC10 EMCN EMD EMILIN1 ENAH ENO1 ENO3 ENSA ENTPD4 ENTPD5 ENY2 EPB41L1 EPB41L2 EPC1 EPDR1 EPHX1 ERAL1 ERAP1 ERCC1 ERCC5 ERGIC1 ERH ERO1A ESCO1 ESD ETFB ETFDH ETS1 EVA1B EVA1C EVL EXOSC10 EXOSC8 EXT2 F11R FABP3 FABP4 FADS3 FAF1 FAIM FAM131A FAM133B FAM149B1 FAM162A FAM193B FAM20C FAM220A FAM3A FAM3C FAR1 FARP2 FARS2 FARSA FASTK FASTKD3 FBXL5 FBXO9 FBXW2 FBXW5 FCER1G FCGR2A FCGRT FDFT1 FDX2 FERMT2 FGF12 FGF13 FGFR1OP2 FHL1 FIBP FIP1L1 FIS1 FIZ1 FKBP10 FKBP14 FKBP1A FKBP2 FKBP3 FKBP4 FKBP7 FKRP FLOT1 FLOT2 FMR1 FN3K FOXRED1 FPGT FRG1 FRMD5 FRY FTH1 FUBP1 FUBP3 FUS FUT8 FUZ FXR1 FXYD1 FXYD2 FXYD5 FYCO1 FYTTD1 G3BP1 G6PC3 GABARAP GABARAPL2 GABBR1 GABPA GADD45G GALK2 GAPDH GAS6 GATD1 GCDH GCFC2 GDI1 GDI2 GDPGP1 GGCX GGNBP2 GHR GIGYF2 GIMAP5 GINM1 GIPC1 GIT2 GJA1 GJC1 GKAP1 GLCCI1 GLE1 GLIPR2 GLMP GLOD4 GLRX3 GLUL GMFG GMPPA GMPR2 GMPS GNA11 GNAI2 GNAO1 GNAS GNB1 GNB2 GNG12 GNL1 GNPTG GNS GOLIM4 GON7 GORASP2 GOSR2 GPANK1 GPAT4 GPBP1 GPCPD1 GPM6B GPR108 GPR137 GPR146 GPR155 GPR180 GPRASP3 GPS1 GPS2 GPX4 GRB10 GRB14 GRB2 GRN GRPEL1 GRSF1 GSN GSTA4 GSTM1 GSTO1 GTF2A2 GTF2B GTF2H2 GTF2I GUCD1 GUK1 GZF1 H2AZ2 HACD1 HADHA HARS2 HAT1 HAUS7 HBP1 HBS1L HDAC1 HDAC11 HDAC3 HDAC5 HDAC7 HDDC3 HDGF HDGFL2 HDHD2 HDLBP HEG1 HEMK2 HERPUD1 HES6 HEXA HHATL HIBADH HIBCH HINT3 HIPK1 HK1 HM13 HMCES HMG20B HMGCL HMGN1 HMGN2 HMGN3 HMOX2 HNRNPA1 HNRNPA2B1 HNRNPA3 HNRNPAB HNRNPC HNRNPD HNRNPDL HNRNPF HNRNPH1 HNRNPH2 HNRNPH3 HNRNPK HNRNPL HNRNPM HNRNPU HOMER3 HP1BP3 HPF1 HPRT1 HPS4 HRAS HRC HS3ST1 HSCB HSD11B1 HSD17B10 HSD17B4 HSD17B8 HSDL2 HSF1 HSF2 HSP90AB1 HSPA8 HSPA9 HSPB2 HSPB6 HTRA3 HYCC1 HYCC2 IBTK ICA1 ICAM2 ICOSLG ID2 IDH2 IDH3B IDH3G IFFO1 IFI27 IFI30 IFNAR1 IFRD2 IFT25 IFT43 IFT46 IFT52 IFT81 IGSF1 IKBIP IL2RG IL6ST ILF3 ILK ILKAP ILRUN IMMP1L IMMT INO80E INPP5E INTS10 INTS11 INTS13 IP6K2 IPO13 IQSEC1 IQSEC2 IRAK1 ISCA1 IST1 ITGB1BP1 ITM2B ITPA ITPR1 ITSN1 IVD IVNS1ABP JADE1 JOSD2 JPT1 JTB KANK1 KANK2 KANSL3 KAT5 KAT8 KCMF1 KCNH2 KCNIP2 KCNJ5 KCNQ1 KCTD20 KDM5A KEAP1 KGD4 KHDRBS3 KIFAP3 KIFC3 KLC1 KLF10 KLHDC1 KLHDC3 KLHDC8B KLHL22 KLHL23 KLHL7 KMT5A KNOP1 KPNA1 KRCC1 KRIT1 KTN1 KXD1 LAMA2 LAMB1 LAMB2 LAMP1 LAMP2 LAMTOR2 LAMTOR4 LAPTM4B LARP1B LARP4B LAS1L LDAH LDB1 LDB3 LDHA LENG8 LEPROT LETMD1 LGALS1 LGALS3 LGALS8 LGALS9 LGALSL LHFPL6 LIG4 LIMS1 LIMS2 LIN52 LIPA LIPE LMAN2 LMAN2L LMNA LMO2 LMO7 LMOD2 LNX1 LONP2 LRBA LRIF1 LRIG1 LRRC27 LRRFIP1 LRRFIP2 LSG1 LSM12 LSM14A LSM5 LSM7 LSP1 LTBP1 LTBP4 LTBR LUC7L LUC7L2 LUC7L3 LUM LY6E LYAR LYSMD2 LYSMD4 MACF1 MACROD1 MACROH2A1 MAD2L2 MAF1 MAFG MAGT1 MAN2B2 MAN2C1 MAOA MAP1LC3B MAP2K1 MAP2K7 MAP3K3 MAP4 MAP4K4 MAPK14 MAPK1IP1L MAPKAP1 MAPKAPK2 MAPKAPK5 MAPRE1 MAPRE3 MARCHF2 MARCHF5 MARCHF6 MARCHF7 MARF1 MARK3 MARK4 MASP1 MAT2A MAT2B MAX MAZ MB MBD3 MBNL2 MBTPS1 MCCC1 MCCC2 MCEE MCF2L MCM3AP MCRIP1 MCRIP2 MCTS1 MDFIC MDH1 MDH2 ME3 MEA1 MEAF6 MECOM MED1 MED21 MED25 MED28 MED7 MED8 MEF2A MEIS1 MEMO1 MESD METRN METTL14 METTL5 METTL6 MFAP4 MFAP5 MFF MFSD8 MGAT1 MGAT4B MGLL MGP MGST1 MGST3 MIA3 MICAL2 MICAL3 MIEN1 MIPEP MIS12 MKRN1 MLIP MLLT1 MLLT10 MMADHC MMD MNAT1 MOAP1 MOB1A MOB2 MOB4 MORF4L1 MORF4L2 MOSMO MOSPD2 MPC1 MPC2 MPHOSPH8 MPI MPRIP MPV17 MRAS MRPL1 MRPL14 MRPL16 MRPL17 MRPL18 MRPL23 MRPL27 MRPL28 MRPL30 MRPL36 MRPL37 MRPL38 MRPL39 MRPL45 MRPL48 MRPL55 MRPL9 MRPS14 MRPS18B MRPS18C MRPS24 MRPS27 MRPS28 MRPS30 MRPS5 MRPS7 MSC MSI2 MSN MSRB2 MTCH1 MTCH2 MTM1 MTMR2 MTRES1 MTREX MTRR MTUS1 MTX2 MUTYH MVP MXD4 MXI1 MXRA8 MYADM MYBPC3 MYCBP MYEF2 MYH6 MYL1 MYL12A MYL3 MYL4 MYL6 MYLK3 MYO18A MYOM1 MYOM2 MYORG MYOZ2 MYOZ3 MYZAP N4BP2L2 NAA15 NAA35 NAA60 NAB1 NABP2 NACA NADK NAE1 NAP1L1 NAPA NAPG NAV2 NBAS NCAM1 NCBP2 NCK1 NCKAP1 NCOA1 NCOA4 NCOA5 NCOA6 NDEL1 NDUFA2 NDUFA3 NDUFA5 NDUFA7 NDUFA8 NDUFA9 NDUFAF3 NDUFAF4 NDUFB2 NDUFB3 NDUFB4 NDUFB6 NDUFC1 NDUFS1 NDUFS4 NDUFS5 NDUFS7 NDUFS8 NDUFV1 NDUFV2 NDUFV3 NEBL NECAP2 NECTIN2 NEDD4 NEDD4L NEDD8 NEDD9 NEK7 NELFCD NEXN NFE2L1 NFIA NFIB NFIC NFKB1 NFKBIA NFKBIB NFX1 NFYC NGDN NHERF2 NIP7 NIPSNAP2 NISCH NIT1 NKIRAS2 NKTR NME1 NMT1 NNT NOL3 NOP16 NOP53 NOSIP NOTCH1 NPDC1 NPEPL1 NPM1 NPPA NPPB NPR2 NPR3 NPTN NQO1 NR2C2AP NR3C1 NRAS NRBP1 NRDC NRM NRP1 NRP2 NRXN2 NSFL1C NSMCE1 NSMCE2 NSRP1 NT5C2 NT5C3A NTF3 NTMT1 NUBPL NUCB1 NUCB2 NUCKS1 NUCLEOLIN NUDCD3 NUDT21 NUDT3 NUDT4 NUDT7 NUMA1 NUP37 NUP62 NUP98 NUTF2 NXF1 NXN OARD1 OAZ1 OAZ2 OBSL1 OCIAD1 ODF2 OGA OGFR OGT OPTN ORC4 ORMDL1 OS9 OSBPL2 OSBPL5 OSBPL6 OSBPL9 OSCP1 OSGEPL1 OTUB1 OXA1L OXCT1 OXNAD1 P3H4 P4HA1 P4HA2 P4HB P4HTM PABPC1 PABPC4 PABPN1 PACC1 PACSIN2 PACSIN3 PAFAH1B2 PAICS PAIP1 PAK2 PALM PAM PAM16 PAN2 PAOX PAPOLA PAPSS1 PARG PARK7 PARL PARM1 PARP3 PARP6 PARVA PARVB PAXIP1 PAXX PBX1 PBXIP1 PCBP2 PCCA PCDH7 PCDHGA7 PCED1A PCM1 PCMTD1 PCNX1 PCOLCE PCYT2 PDAP1 PDCD4 PDCD6 PDCL3 PDE2A PDE4A PDE4DIP PDGFA PDGFRB PDHB PDHX PDIA6 PDK2 PDLIM3 PDLIM5 PDLIM7 PDXDC1 PEA15 PEBP1 PECAM1 PEG3 PER2 PER3 PET100 PEX13 PEX16 PEX19 PEX2 PFDN1 PFDN2 PFDN5 PFN1 PGD PGK1 PGLS PGM5 PHAX PHB2 PHC1 PHF1 PHF20L1 PHLDB1 PHOSPHO2 PHYHD1 PHYKPL PI16 PI4K2A PI4KB PIAS2 PICALM PIGK PIGU PIGX PIH1D1 PIN1 PIN4 PINK1 PIP5K1B PIP5K1C PISD PITHD1 PITRM1 PJA1 PJA2 PKDCC PKN3 PLA2G5 PLAAT3 PLCD1 PLEKHA5 PLEKHF1 PLIN2 PLPBP PLPP7 PLSCR3 PLVAP PMEPA1 PMM2 PMPCB PMS2 PMVK PNKD PNN PNP PNPLA4 PNPO PNRC2 POGZ POLD2 POLR1C POLR1D POLR1H POLR2D POLR2E POLR2G POLR2H POLR2J POLR3H POMP POPDC2 PPA1 PPARD PPDPF PPFIA4 PPFIBP1 PPFIBP2 PPIC PPIF PPIH PPIL2 PPIP5K2 PPP1CC PPP1R12A PPP1R21 PPP1R3C PPP1R7 PPP2CA PPP2R1B PPP2R2A PPP2R3A PPP2R5C PPP3CC PPP4R2 PPP5C PPT2 PQBP1 PRDX2 PRDX4 PRDX5 PRDX6 PRELID3B PREPL PRKACA PRKAR1A PRKD3 PRMT1 PRMT5 PRNP PROS1 PRPF18 PRPF19 PRPF39 PRPF6 PRPSAP1 PRR13 PRR3 PRRC1 PRRC2A PRRT1 PRRT2 PRSS23 PRTFDC1 PRXL2C PSAP PSD3 PSIP1 PSMA2 PSMA7 PSMB1 PSMB10 PSMB3 PSMC1 PSMC3 PSMC3IP PSMC5 PSMC6 PSMD11 PSMD12 PSMD13 PSMD4 PSMD7 PSME1 PSME2 PSME3 PSME4 PSMG2 PSPC1 PTBP1 PTCD1 PTDSS1 PTGES3 PTGES3L PTGR2 PTP4A2 PTP4A3 PTPA PTPN11 PTPN12 PTPN2 PTPRB PTTG1IP PUF60 PUM1 PUS1 PWWP2A PXDC1 PXN PXYLP1 PYCR3 PYGB PYGM PYROXD1 QARS1 QSOX1 R3HCC1 R3HDM1 R3HDM4 RAB11A RAB11B RAB11FIP3 RAB11FIP5 RAB13 RAB18 RAB1A RAB28 RAB31 RAB34 RAB4B RAB5A RABEPK RABGAP1L RABGGTB RAC3 RACK1 RAD23B RAD50 RAD51D RAE1 RAF1 RAI2 RALA RALBP1 RAMP1 RANBP3 RANBP9 RANGRF RAPH1 RAPSN RASA3 RASGRP3 RASIP1 RBCK1 RBFOX2 RBIS RBM14 RBM15B RBM18 RBM26 RBM3 RBM33 RBM39 RBM42 RBM4B RBM5 RBM7 RBMS1 RBMS2 RBMS3 RBPMS RC3H2 RCAN1 RCHY1 RCOR2 RCSD1 RDX REEP5 RELA REPS1 RER1 RETREG2 RETSAT REXO2 RFT1 RFXANK RGL2 RGS3 RGS6 RHBDD1 RHOA RHOC RHOG RHOJ RIC8B RIGI RILPL1 RIOK3 RIPOR1 RIPOR2 RMDN1 RMDN3 RMI1 RNASEK RNASET2 RNF126 RNF135 RNF139 RNF14 RNF146 RNF149 RNF167 RNF170 RNF187 RNF31 RNF34 RNF6 RNF7 RNF8 RNH1 RNPC3 RNPS1 ROCK2 RPE RPF1 RPF2 RPGR RPL10A RPL11 RPL12 RPL13 RPL14 RPL18 RPL18A RPL19 RPL21 RPL22 RPL22L1 RPL23 RPL23A RPL24 RPL31 RPL35 RPL38 RPL4 RPL5 RPL7A RPL8 RPN2 RPP14 RPP30 RPP38 RPRD2 RPS11 RPS12 RPS13 RPS14 RPS15 RPS16 RPS17 RPS18 RPS19 RPS21 RPS24 RPS25 RPS27 RPS3 RPS3A RPS4X RPS5 RPS6 RPS6KB2 RPS9 RPSA RPUSD4 RRBP1 RRP7A RSAD1 RSL1D1 RSRC2 RSRP1 RSU1 RTF1 RTN2 RTN3 RTN4 RTRAF RUSC1 RUVBL2 RWDD1 RYR2 S100A10 SACM1L SAFB SAFB2 SAR1A SARNP SARS1 SBDS SCAMP1 SCAMP2 SCARF1 SCHIP1 SCMH1 SCN1B SCOC SCP2 SCPEP1 SDCBP SDF2 SDF4 SDHAF2 SDHB SDHD SDR39U1 SEC13 SEC14L1 SEC16A SEC61A2 SEC63 SEL1L SELENOS SELPLG SEMA4D SENP7 SEPTIN11 SEPTIN2 SEPTIN4 SERBP1 SERINC1 SERINC3 SERPING1 SETD1B SETDB1 SETDB2 SF1 SF3A3 SF3B1 SF3B4 SFPQ SFR1 SFT2D1 SGCA SGCB SGCE SGF29 SGK1 SGMS1 SGTA SH3BGR SH3GL1 SH3GLB1 SH3GLB2 SHB SHISA4 SIAH1 SIN3B SIRT2 SIRT3 SIRT6 SIVA1 SKIC2 SKIC8 SKIL SKP1 SLC11A2 SLC16A1 SLC22A17 SLC25A11 SLC25A12 SLC25A13 SLC25A17 SLC25A19 SLC25A22 SLC25A26 SLC25A27 SLC25A39 SLC26A6 SLC29A1 SLC2A4 SLC30A6 SLC35A2 SLC35A4 SLC35B1 SLC35F5 SLC39A13 SLC44A1 SLC44A2 SLC48A1 SLC61A1 SLC66A2 SLC6A6 SLC6A8 SLC7A6 SLCO2B1 SLMAP SLTM SMAD7 SMAP2 SMARCA2 SMARCA5 SMARCAD1 SMARCC1 SMARCD2 SMARCD3 SMARCE1 SMC4 SMIM11 SMIM12 SMIM7 SMN1 SMNDC1 SMTN SMYD1 SNCA SNRNP200 SNRNP27 SNRNP35 SNRNP48 SNRNP70 SNRPB SNRPB2 SNRPD2 SNW1 SNX13 SNX15 SNX9 SOCS2 SOCS5 SOCS6 SOD1 SON SORBS1 SORBS2 SP100 SP3 SPAG9 SPARC SPATS2L SPEG SPG21 SPINDOC SPNS1 SPOCK2 SPOP SPOUT1 SPPL2A SPR SPRY1 SPSB2 SPSB3 SPTBN1 SQSTM1 SREK1 SRGAP2 SRI SRL SRP14 SRP68 SRPK2 SRPRA SRRM1 SRRM2 SRSF10 SRSF3 SRSF4 SRSF5 SRSF6 SRSF7 SSB SSBP2 SSNA1 SSR1 ST3GAL4 ST3GAL5 ST6GAL1 ST6GALNAC4 ST7L STAG2 STARD10 STARD7 STARD9 STAT4 STAT5B STIP1 STK16 STK24 STK4 STMN1 STRBP STRN4 STX12 STX18 STX5 STXBP1 SUB1 SUCLA2 SUCLG1 SUCLG2 SUGT1 SULF2 SUMF1 SUMO1 SUPT20H SUPT4H1 SUPT5H SURF4 SUSD6 SVIL SYNC SYNE1 SYNE2 SYNGR2 SYNJ2BP SYNPO2L SYPL1 SYTL2 SZRD1 TACC2 TAF11 TAF12 TAF15 TAF1D TAF3 TAF8 TAF9 TAGLN TAGLN2 TALDO1 TANGO2 TANK TAOK2 TARDBP TATDN1 TAX1BP1 TBCCD1 TCAIM TCEA1 TCEAL5 TCEAL8 TCEAL9 TCERG1 TCF25 TCF3 TCN2 TCTN2 TDG TECR TEFM TESC TEX264 TEX30 TF TFG TFPI TGFB1I1 TGFB2 TGOLN2 THAP7 THOC1 THOC5 THOC7 THRA THTPA THUMPD3 TIAL1 TIMM50 TIMM8B TINF2 TIPIN TJAP1 TK2 TKT TLK1 TM2D2 TM2D3 TM4SF1 TM6SF1 TM9SF1 TM9SF2 TM9SF4 TMA7 TMBIM6 TMCO1 TMCO6 TMED10 TMED2 TMED9 TMEFF2 TMEM106B TMEM109 TMEM119 TMEM126A TMEM131 TMEM134 TMEM143 TMEM147 TMEM150A TMEM164 TMEM181 TMEM183A TMEM200B TMEM208 TMEM248 TMEM256 TMEM260 TMEM33 TMEM38A TMEM44 TMEM50A TMEM59 TMEM62 TMEM65 TMEM97 TMOD1 TMPO TMUB2 TNFAIP8 TNFRSF1A TNNC1 TNNI3 TNNI3K TNNT2 TNPO3 TNRC6A TNRC6B TNS2 TOE1 TOLLIP TOM1 TOMM34 TOMM7 TOR1AIP2 TP53 TPD52L1 TPM1 TPM2 TPM4 TPMT TPP1 TPP2 TPRA1 TPRG1L TPT1 TRA2B TRAF7 TRAK1 TRAK2 TRAPPC12 TRAPPC13 TRAPPC2L TRAPPC4 TRAPPC5 TRAPPC6B TRDN TRIM27 TRIM32 TRIM37 TRIM39 TRIM5 TRIM54 TRIM55 TRIM63 TRIP10 TRIP12 TRMT1 TRMT10A TRMT10B TRMT1L TRNAU1AP TRNT1 TRPM7 TSC2 TSC22D1 TSC22D4 TSEN15 TSG101 TSN TSPAN3 TSPAN6 TSPAN9 TSR2 TSTD3P TTC13 TTC17 TTC3 TTC33 TTC39C TTC7B TTN TUBA1B TUBB2A TUBB4B TWF2 TXN2 TXNDC15 TXNDC5 TXNL1 TYMS U2AF1 U2AF1L4 U2AF2 UACA UBA1 UBAP2L UBC UBE2A UBE2B UBE2D1 UBE2D3 UBE2E3 UBE2G1 UBE2G2 UBE2I UBE2J2 UBE2K UBE2L6 UBE2M UBE2V1 UBE4A UBL7 UBQLN1 UBR2 UBR5 UBTD2 UBTF UBXN1 UBXN4 UCHL5 UCKL1 UFD1 UFL1 UGP2 UIMC1 UNC45A UPF2 UPF3B UQCC1 UQCC5 UQCRB UQCRH URGCP URI1 UROD USE1 USF2 USP10 USP14 USP20 USP21 USP25 USP3 USP36 USP4 USP47 USP5 USP7 UXS1 VAMP3 VASP VCAM1 VCAN VDAC2 VDAC3 VEGFA VEGFB VEZF1 VGLL4 VIPAS39 VKORC1L1 VLDLR VMP1 VOPP1 VPS13A VPS16 VPS25 VPS26A VPS26B VPS26C VPS29 VPS36 VPS45 VPS72 VWA5A VWF WAC WAPL WARS2 WBP1 WBP11 WBP4 WDR18 WDR20 WDR36 WDR41 WDR45 WDR82 WIPF3 WNK2 WSB2 WTAP WWP2 XBP1 XIRP2 XPO1 XPO6 XRCC1 YBX3 YEATS4 YIPF1 YIPF2 YIPF4 YME1L1 YPEL2 YPEL3 YPEL5 YTHDC1 YTHDF2 YWHAE YWHAG YWHAH YWHAQ YWHAZ YY1 ZBED3 ZBTB1 ZBTB22 ZBTB43 ZC3H11A ZC3H14 ZC3H18 ZC3H7B ZC3H8 ZCCHC17 ZCCHC24 ZCRB1 ZDHHC13 ZDHHC16 ZDHHC18 ZDHHC3 ZDHHC4 ZEB1 ZFAND3 ZFAND5 ZFAND6 ZFP62 ZFTRAF1 ZFYVE21 ZHX2 ZMIZ2 ZMYND11 ZMYND8 ZNHIT1 ZNHIT6 ZNRD2 ZNRF1 ZPR1 ZRANB2 ZSCAN12 ZSCAN26 ZSWIM8 ZWINT

Column: mmc1.xls-Supplemental_Data_3-Differentially_expressed_genes_in_RBM20_-_rat_atria
Genes (441): ACADSB ACO1 ACO2 ACSF2 ACSL1 ACTB ACTC1 ACTG1 ACYP2 ADAM15 ADAMTS5 ADCY6 ADGRG1 ADK ADRA1B AHR AJM1 ALAS2 ALDH6A1 ALPL ANAPC13 ANKMY1 ANO5 APOL3 AQP1 ARF5 ARHGAP24 ART3 ASAH1 ASB11 ASB2 ATP5MF ATP5PF ATP6V0A1 B2M BANF1 BCCIP BCL6B BEX3 BHLHE40 BHLHE41 BMP6 BNIP3 BORCS7 BPGM BPHL BST2 BUD31 BYSL BZW2 C1QTNF2 CACNA1G CACUL1 CACYBP CALHM5 CAP2 CAV1 CAVIN4 CCDC92 CCN1 CCN2 CCN5 CD163 CD82 CD93 CDH5 CDKN1B CEBPZOS CENPP CFB CFD CHCHD2 CHCHD3 CHPT1 CIRSR CISD1 CITED2 CLIC3 CLYBL CMTM6 CMYA5 COA8 COL27A1 COX5A COX5B COX6B1 COX6C COX7B COXFA4 CPT1A CRABP2 CRIP1 CRIPT CRYAB CSRP1 CST3 CTSL CUX1 CXCL12 CYSTM1 DAD1 DBI DCN DDIT3 DDT DLD DMPK DNAJA4 DNAJB9 DNAJC19 DSTN DYNLRB1 E2F6 EEF1A2 EGFL7 EGLN3 EGR1 EIF4EBP1 EIF5A ELN ELOC EMC2 EMILIN1 ENG ESD ETFDH ETFRF1 F11R FADS3 FAM120A FAM162A FAM171A1 FAM216B FAM217B FASN FAXDC2 FBLN2 FBXO40 FBXO9 FBXW7 FGD5 FGF13 FHL1 FKBP3 FKBP5 FLNA FLNB FMO2 FMOD FNDC1 FUCA2 FXYD1 FYCO1 G0S2 GAPDH GATAD2A GATD1 GDPD3 GLUL GM2A GNG11 GOLM1 GOT1 GPCPD1 GPM6A GPS2 GSTCD GSTK1 GTF2A2 HACD1 HADHB HAPLN3 HERPUD1 HMCES HMGCS2 HSD17B10 HSDL2 HSP90AB1 HSPA8 HSPB1 HSPB2 HSPB7 HSPE1 IGFBP3 IGFBP4 IGFBP5 IGFBP6 IKZF4 IMMP1L IMMP2L INHA IRGQ ISCA1 ISCA2 ISLR ITGA6 ITM2A IVNS1ABP JMJD8 KCNJ3 KGD4 KLF2 KLHL20 KLHL21 KLHL31 KXD1 LAMA2 LAMA4 LDHB LGALS3BP LIG4 LIMS2 LMOD2 LRRC10 LSG1 LY6E MACROD1 MAGED2 MAN1C1 MANBA MAP1LC3B MAP4 MARCKS MCEE MDH1 MEST METRNL METTL5 MGP MGRN1 MGST3 MICAL3 MICOS13 MLF1 MMADHC MMRN2 MORF4L1 MOSPD1 MPC1 MPC2 MRPL48 MRPS33 MRPS6 MSRB2 MT-ATP8 MT-CO3 MT-CYB MT-ND4L MT-ND5 MTA1 MTLN MTSS1 MTUS2 MYH7 MYH9 MYL4 MYLK3 MYO1C MYOC MYOM1 MYOZ2 NAPEPLD NDRG4 NDUFA1 NDUFA3 NDUFA6 NDUFAB1 NDUFAF2 NDUFAF6 NDUFB10 NDUFB2 NDUFB4 NDUFB6 NDUFC2 NDUFS2 NDUFS3 NDUFS5 NFKBIE NGDN NIT2 NME7 NOP10 NR4A1 NRARP NSMCE2 NT5C3A OPHN1 OTUB1 PAM16 PAN2 PARK7 PCNT PDE4DIP PDHA1 PDHB PDK4 PDLIM4 PER2 PFDN1 PGAM1 PHYH PHYKPL PKM PLAAT1 PLAC8 PLCG1 PLEKHG5 PLIN4 PLTP PLXND1 PNPLA2 PODXL PPFIBP1 PPP1R14A PPP1R1A PRDX2 PRICKLE4 PRKCD PRRC2A PSMA6 PSMB6 PSMB8 PSMB9 PSMD13 PTK7 PTMS PUM1 PXDN QSOX1 RAB20 RBIS RBP1 RC3H2 RETSAT RGL2 RHOBTB1 ROMO1 RPL12 RPL23A RPL24 RPL29 RPL30 RPL6 RPL9 RPLP1 RPS2 RPS27A RPS5 RPS9 RYR2 S100A11 S1PR2 SBK2 SBK3 SCHIP1 SDR39U1 SEC61G SELENOH SELENOK SELENOP SERBP1 SERF2 SERINC1 SESN1 SFR1 SFRP2 SGK1 SH3KBP1 SHROOM3 SIK1 SLC24A3 SLC25A20 SLC25A4 SLC25A5 SLC35H1 SLMAP SLN SMIM19 SMOC1 SMTN SOD1 SORBS1 SPARCL1 SPRYD7 SQOR SS18L2 SSPN SSU72 ST3GAL4 STK11 SUCLA2 SULT1A1 TACC2 TAF3 TAGLN2 TANGO2 TCAIM TCAP TCP11L2 TECR TENT5B TFG TIMM17A TIMP3 TKT TM6SF1 TMEM126A TMEM126B TMEM132A TMEM163 TMEM242 TMEM65 TMOD1 TMPO TMSB10 TNNC1 TNNT2 TPM2 TPM4 TRAFD1 TRAK1 TSPAN4 TSPO TUBB4B TXLNB TXNIP UBR2 UPK1B UPP1 UQCC5 UQCR10 UQCRB UQCRH UQCRQ VASP VCAM1 VDAC1 VDAC2 WDR6 YBX1 ZCCHC17

Column: mmc1.xls-Supplemental_Data_4-Differentially_expressed_genes_in_RBM20_-_-_rat_atria
Genes (583): ABCB9 ABRA ACADS ACKR3 ACKR4 ACSF2 ACSS1 ACTB ACYP2 ADGRG1 ADK ADM ADPRHL1 ADRA1B AEBP1 AGPAT1 AGPAT4 AHNAK AJM1 AKAP12 AKAP8L ALAS2 ALDH1A1 ALDH6A1 ALPL ANAPC13 ANK1 ANKH ANO10 ANO5 ANO6 ANXA1 ANXA3 ANXA5 APLNR APOL3 AQP1 ARF5 ARF6 ARHGAP24 ARHGEF1 ART3 ASAH1 ASB11 ASB2 ATP13A3 ATP1A1 ATP5MC2 ATP5MF ATP5PF ATP6V1G2 AVPI1 B2M BACE2 BANF1 BCAM BCAR1 BEX1 BEX3 BHLHE41 BMAL1 BMP6 BNIP2 BORCS7 BPGM BST2 BTBD1 BTF3L4 BTN2A2 BUD31 C1QTNF2 C1R C4A CACYBP CADM3 CAMTA1 CAP1 CAP2 CARD19 CAV1 CAVIN4 CCN2 CD74 CD82 CDC37 CDC42 CDH5 CDKN1B CEBPZOS CEMIP2 CENPP CETN3 CFB CFH CFL1 CFL2 CHCHD2 CHCHD3 CHPT1 CHRM2 CHURC1 CIAO2B CIAPIN1 CIDEA CITED2 CMTM6 CMYA5 CNN2 COA8 COL27A1 COL5A3 CORIN COX5B COX6A2 COX6B1 COX6C COX7A1 COXFA4 CP CPE CREB3L2 CRIP1 CRIPT CRYAB CSAD CSRP1 CSRP3 CTNNBL1 CTSL CUX1 CX3CL1 CYBA CYCS CYSTM1 DAAM1 DAD1 DBP DDIT3 DDT DGKZ DHRS3 DHRS4 DIABLO DMPK DNAJA1 DNAJA4 DNAJC1 DNAJC19 DUT DYNLRB1 ECE1 ECHDC2 EEF1A2 EGFL7 EGLN3 EHD4 EIF3H EIF4EBP1 ELOC EMC2 EMILIN1 ENG EPHB4 EPS15 EPS8 ESAM ESD ETFA ETFRF1 EZR F11R F13A1 FABP4 FADS3 FAM171A1 FAU FBLN2 FBXW7 FCER1G FGD5 FGF13 FGL2 FKBP11 FKBP3 FKBP5 FKBP9 FLCN FLNA FLNC FMOD FNDC1 FRMD5 FRY FSCN1 FUOM FXYD1 FYCO1 G0S2 GABARAPL2 GAPDH GATA6 GATD1 GBP1 GBP2 GCDH GDPD3 GET3 GFM1 GGH GLRX3 GMPR GNAI2 GNAO1 GNB2 GNG11 GOT1 GPC3 GPIHBP1 GPM6A GPS2 GSTCD GTF2H5 GYG1 H2AZ1 HACD1 HADHB HAMP HAPLN3 HEG1 HERPUD1 HIGD2A HPRT1 HSD11B1 HSDL2 HSP90AB1 HSPA8 HYCC1 ID1 ID3 IER2 IFI35 IGF2R IGFBP4 IGFBP5 IGFBP6 IGFBP7 IKZF4 ILK IMMP1L INHA INPPL1 IRF7 IRS1 ISCA1 ISCA2 ISLR ITGA7 ITM2A JAG1 JAM2 JPT1 KGD4 KLC1 KLF15 KLF2 KLHL31 KLHL7 KMT5A KXD1 LAMA2 LAMA4 LAMTOR5 LCP1 LDAF1 LENG9 LGALS3 LGALS3BP LGALS9 LIG4 LIMD1 LMOD1 LMOD2 LOXL1 LRRC10 LSG1 LY6E MAGED2 MAP1LC3B MARCKS MAST2 MATR3 MDH1 ME3 MED21 MFGE8 MGLL MGST1 MGST3 MLYCD MMADHC MMRN2 MOSPD1 MPC1 MPEG1 MRPL20 MRPL35 MRPL36 MRPS21 MRPS33 MRPS6 MSN MSRB2 MSRB3 MT-ATP8 MT-CO3 MT-CYB MT-ND3 MT-ND5 MTCH2 MTLN MTUS2 MTX2 MYH11 MYH9 MYL12A MYL4 MYLK MYLK3 MYOC MYOM1 MYOZ2 NAPA NAPEPLD NCBP2AS2 NDRG1 NDRG4 NDUFA3 NDUFA6 NDUFA8 NDUFAB1 NDUFAF6 NDUFB10 NDUFB4 NDUFB8 NDUFC2 NDUFS3 NEDD1 NEK7 NFKBIA NGDN NIPA1 NIT2 NNT NOP10 NPAS2 NPPA NPPB NR1D2 NR4A1 NRAP NSMCE2 NUCB2 NUDT2 OSCP1 OXNAD1 PALM PAM16 PARK7 PARP14 PDCD4 PDHB PDLIM4 PDSS2 PECAM1 PER2 PER3 PERP PFDN1 PGAM1 PGAM2 PHYH PHYHD1 PHYKPL PIK3IP1 PKHD1L1 PKIG PKM PLA2G2A PLAAT1 PLAC8 PLAT PLVAP PLXND1 PMEPA1 PNP PODXL PPM1F PPP1R14A PPP1R1A PPTC7 PRDX2 PRICKLE4 PRRC2A PSENEN PSMB5 PSMB6 PSMB7 PSMB8 PSMB9 PTBP1 PTBP3 PTGFRN PTMS PTPRB PXDN PYGB QSOX1 RAB1B RAB20 RABGGTB RACK1 RC3H2 RETSAT RGCC RPL14 RPL15 RPL23A RPL24 RPL26 RPL27 RPL29 RPL6 RPL7A RPL8 RPL9 RPS2 RPS25 RPS27 RPS29 RPS3A RPS4X RPS5 RPS9 RRBP1 RXRG RYR2 S1PR1 SAR1B SCFD2 SCHIP1 SDC4 SDHD SDR39U1 SEC61G SELENOH SELENOK SEM1 SERBP1 SERF2 SERHL2 SERINC1 SESN1 SGK1 SH3BGR SH3KBP1 SIK1 SIN3B SLC12A4 SLC24A3 SLC25A13 SLC25A26 SLC25A4 SLC25A5 SLC27A1 SLC35H1 SLC44A2 SLMAP SLN SMIM19 SMIM3 SMIM5 SMIM7 SMOC1 SMTN SORBS1 SORBS2 SPARCL1 SPNS2 SPON1 SPRYD7 SREBF2 SRF SRP14 SRSF3 SS18L2 SSU72 ST3GAL4 STK11 STOM SUCLA2 SULT1A1 SYNPO2L TAF3 TAGLN2 TAPBP TAX1BP1 TBCA TBK1 TCAIM TCAP TCEAL9 TCP11L2 TECR TEF TENT5C TESC TEX264 TGFB3 TIE1 TIMM17A TIMM8B TIMP1 TIMP3 TKT TMEM100 TMEM126A TMEM126B TMEM163 TMEM176A TMEM176B TMEM242 TMEM65 TMOD1 TMPO TMSB10 TMX2 TMX4 TNNC1 TNNI3K TNNT2 TOMM7 TPI1 TPM1 TPM3 TPM4 TRAFD1 TRAK1 TSPAN14 TSPAN4 TSPAN8 TSPAN9 TSPO TST TSTD2 TUBB2A TUBB4B TWF2 TXLNB TXNDC12 TXNRD2 TYROBP UPP1 UQCC5 UQCR10 UQCRB UQCRC2 UQCRH UQCRQ USHBP1 VCAM1 VCAN VDAC1 VDAC2 VIM VWA1 WDR45 WDR6 WSB1 WWC2 XIRP2 YBX1 YWHAZ ZYX
